Paper: PMC12256684
Source: Rummagene, which extracts columns of genes from supplementary tables. Genes are given as human symbols even where the study used another organism, and not in the table's order.

Column: MCO2-6-e70284-s001.docx-1-Gene_Symbol
Genes (22): SOX4 CTNNB1 SOX2 CD44 PROM1 PTCH1 ASCL2 ID3 PTPRO SOX9 MEX3A BMI1 OLFM4 ZRANB1 LGR5 YAP1 ZMYND8 ID1 SMARCA4 SEC62 ENPP3 USP22

Column: MCO2-6-e70284-s001.docx-2-LGR5_Signature
Genes (34): SERPINE2 TNRC18 HMGN5 CYFIP1 MAP3K20 ARPIN CES1 TMEM238 NMT1 CPNE1 LGR5 CCND2 NR2F2 OLFM4 ENTPD5 PRLR ZCCHC24 RGMB GOLIM4 PDZD8 FAABTP CEL FOXQ1 DEFB1 ZFC3H1 MEP1A LONRF1 CCL20 SLC9A3 ARID3A SLC12A2 TCEAL8 RETNLB FZD5
